Paper: PMC7253433 (part 1 of 3)
Gene lists read by software from the paper's tables and supplementary files (Rummagene). Names were converted to human gene symbols, whatever the organism studied; row order is not kept.

Column: 41467_2020_16168_MOESM4_ESM.xlsx-List_of_proteins-Unnamed_3; 41467_2020_16168_MOESM5_ESM.xlsx-Intersection-Gene_names
Caption: referred to as the G3A2 is highly prone to form a RG4 structure in vitro**1**  Supplementary Data 1
Genes (368): SNX8, TMEM214, SLBP, KPNA2, P4HB, PRKRA, EIF2S2, NSRP1, HNRNPD, HMMR, HNRNPC, POLDIP3, SF3B2, LSM14B, PPFIBP1, AIMP2, RDX, SOX13, RPS24, HNRNPA0, AP2M1, FXR1, H4C1, GPNMB, FUBP3, EEF1B2, IFI16, NHERF2, PRKDC, GEMIN5, TFE3, SNRPD2, SNRNP200, IKBIP, RPL23, TRMT61A, RBMX, TRIM3, ZNF787, SRSF2, CAPRIN1, MORF4L2, MBNL1, IFIT3, TGFBI, MICU2, GIGYF2, JAK1, KATNA1, RPS17, LRPPRC, TRMT6, RBBP4, RPS3, GSK3B, HSD17B4, SMAD3, ERF, U2AF2, EDC3, MAP7D1, CDC20, PTGES3, LSM14A, RPS18, CNBP, PKN2, LRRC59, RPL24, IQGAP1, PELO, SARS2, ARHGAP31, CHST3, TXLNA, RIGI, SPATS2L, EZR, RB1, CPT1A, NUP153, CALU, SNRPA1, FAM32A, RPS6, PPIL4, NUMB, IFIT1, MYO1C, HACD3, MTDH, APOBEC3C, MYL6, SUB1, GTF2I, RRP9, MINK1, HNRNPA3, RPS23, LETM1, RPL23A, EHBP1, RPL31, RBM14, GTF2F1, IARS1, API5, DKC1, CCDC9, NR3C1, ABCF2, CAVIN1, EPRS1, RBM12, EEF1E1, RARS1, UPF3B, CCT3, HSPA5, ZC3H7B, MCM3, HNRNPDL, RPS3A, YWHAZ, ACOT9, PDE1C, EPB41L2, HMGB2, RPL38, METAP2, HNRNPLL, DARS1, MSN, MOGS, UBAP2, CDC42, SLC25A5, WARS2, PHF6, G3BP1, GFAP, ARL6IP5, TSLIG3A, SMC4, POLR2B, THRAP3, MARK2, HNRNPL, MAP1A, HNRNPUL1, PDIA4, TUBB, BUD23, DIP2B, TP53, ZC3HAV1, CEP170, MYO1E, PNPLA6, EPB41L3, RPUSD2, AP3D1, RPS2, COL14A1, NMT1, SKA3, MSI2, EIF4H, CCT8, DOCK7, WDR82, PPIB, RASAL2, RANBP1, RPS11, EEF1D, PLCD3, DNAJB12, HNRNPH1, PTPN14, NCBP1, PBXIP1, NPM1, RPL11, G3BP2, KHSRP, MKRN2, DST, AIMP1, MACF1, EXOC1, C19orf53, ZC3H4, TAF15, OSBPL6, PSD4, SEC62, VAPB, LLGL1, CNP, LARS1, CLPB, YWHAB, NF2, PTK2, MAP4K4, PARP12, CCT4, AP2S1, PREB, TCERG1, PFKM, DDX3X, EXOC2, TUT4, HNRNPA2B1, NUMBL, DOCK10, PFKFB2, SAMD4B, RPS15A, TCAF1, FGFRL1, HNRNPU, PPP1CB, RTCA, AP2A1, KARS1, RPS7, AP2B1, RPS25, YWHAG, EEF1G, CKAP4, SEC22B, LSG1, RPL22, RBM26, RPS13, FUS, LUC7L2, AGTPBP1, OBSL1, NONO, DHX9, HSPA8, TRIM25, TENM2, EEF2, PRPF31, SGPL1, ALYREF, HNRNPH2, ELAVL1, MBNL2, PPFIA1, YWHAE, TRMT112, RPS27, CCAR2, ERC1, GIPC1, EEFSEC, SEC61B, EXOC3, MATR3, MICU1, LARP1, TRAM1, RAN, TFAM, TARDBP, PLOD1, WDR37, SEC61A1, TBC1D10B, TCOF1, AGO1, FSD1, RAB11FIP5, TRAM2, ADAR, NUDT21, UBAP2L, SLC1A3, POLR1E, RBM22, FUBP1, RBM39, OTUD4, RNMT, SFPQ, DHCR24, MTCL2, RPS4X, HSD17B12, U2AF1, MAP1B, SLIRP, BTF3, PFKP, DDX17, TFB1M, YBX1, HADHA, CHD4, METTL16, TECR, ZGPAT, DDX5, CCN1, CCT6A, RPA1, HNRNPF, HDLBP, PEG10, PRPF8, VAPA, IFIT5, PRSS23, SNRNP70, GTF2B, DHX36, SRP68, DNAJC9, SMC2, EDIL3, SH3BP4, SRP72, ASF1A, EXOC4, PDIA5, RPL17, SAMHD1, HBS1L, LOXL2, QKI, EPB41L5, SRSF3, COLGALT1, VARS1, UGT8, HNRNPH3, ARHGEF2, DDX6, TUFM, OSBPL3, TUBA1C, SCCPDH, HMGB3, YBX3, ARRB2, KPNB1, PABPN1, DNAJA1, HNRNPK, NFIX, SERBP1, VIM, TRIM28, HARS1, ALKBH5, MYO9B, CELF1, HEXIM1, XAB2, MTHFD2, PFKL

Column: 41467_2020_16168_MOESM4_ESM.xlsx-Background_proteins-Unnamed_3
Caption: referred to as the G3A2 is highly prone to form a RG4 structure in vitro**1**  Supplementary Data 1
Genes (279): TRIM56, TAOK1, PCLAF, SRPK1, PIP, ACACA, ADD2, TRMT2B, PRC1, NPLOC4, DIS3, EIF4G1, SRSF1, TLN1, MCCC2, HNRNPM, LMNB1, HSP90AA1, ASPH, EIF2AK2, UFD1, TFB2M, DAZAP1, HLTF, TFDP2, DBR1, CHTF18, EXOSC2, NSUN2, ZC3H15, XRCC6, BANF1, SRP14, EIF2A, PLK1, RPN2, CDKN2AIP, DNMT1, GAPDH, NSUN5, CAST, XRN1, SERF2, MRRF, LSM4, PLCB3, LRRFIP1, POLD3, AMPD2, GRB10, PATL1, ANLN, PARP1, MCM5, BAIAP2, NUCLEOLIN, ZNFX1, RPL30, TOMM34, SRPK2, PRPS1, ILF2, FAM111B, HMGA1, LIG3, ILF3, HSP90B1, EIF4A1, AURKB, MSH3, RFC3, TCF25, STAU2, ANKHD1, CCT2, RARS2, ESYT2, SACK1D, ADD1, RPS19, CTNND1, LARP6, SNRPD3, AGAP3, PIP4K2A, DHX15, NUFIP2, ANKZF1, TOE1, LRRC41, PTBP1, CALR, FLII, SPAG5, HNRNPUL2, PC, YTHDF3, GRSF1, HSPA14, CMSS1, CMTR1, CCT5, SELENOH, RPLP2, CKAP5, ETF1, STRAP, PIN4, RPS14, HNRNPAB, DRG1, ELOC, RPL12, ZNF346, HNRNPH2, ZFR, ELOB, FOSL2, ABCF1, CRAT, SRP9, DDOST, PXDN, CCDC124, DIS3L, DDX1, GTPBP1, SNRPF, CLIP2, OAS3, NXF1, PDIA6, CSTF3, AQR, ERI1, CC2D1A, RAMAC, SSBP1, ISY1, RFC2, LSM8, RCC1, PAK4, PHAX, GOLGA2, CSTF1, MARCKS, SMNDC1, MAGT1, MORF4L1, DHX8, MSH2, SERPINE1, MID1, PA2G4, DICER1, DTD1, HEATR3, XRN2, SPECC1, CDK1, H1-5, KIF2C, KHDRBS1, TRIM2, NFIB, CCDC9B, CSNK1A1, RPL37A, FRMD4A, DPM1, RECQL, SOX2, EIF5B, EXOSC7, SYNJ2, ACLY, TRPT1, SEMA3A, SND1, AP2A2, PTRH2, JUP, PIP4K2C, TMPO, NUSAP1, PHLDB1, RPN1, DSC1, MCCC1, EIF4E, RPS20, SRPRA, PTBP3, CIRBP, RTCB, YWHAQ, RPL9, KRT2, KIFC1, GUF1, CRYAB, DCLK1, FABP5, FOXK1, PRMT1, NARS1, PUS1, MAP4, APEX1, DUS3L, HMGN1, LMNA, DSP, ALB, PLEKHA2, NFIC, CWF19L1, RBM3, RTRAF, FHOD1, SRPRB, PUF60, DSG1, RFC5, MAP2, SYNE1, RPS16, XRCC5, LSM6, TGM3, STT3B, FEN1, CSDE1, LRRC47, STAU1, EDF1, IGF2BP2, SERPINE2, EWSR1, DCD, KIF2A, RFC4, SSB, PHLDB3, EXOSC4, SRP54, HDGF, DNAJC8, RPP30, MRPL11, SYNCRIP, SERPINB12, PRPSAP1, C1QBP, DIS3L2, HSP90AB1, RANBP2, TSLIG3B, PUS7, PTMA, ERAL1, THYN1, NIPSNAP2, CLASP2, KCTD12, TCP1, SF1, PCF11, C11orf68, POLD1, ZFP91, NELFA, KRT6B, RBMS1, PSIP1, PDS5A, SWAP70, EIF2S1

Column: 41467_2020_16168_MOESM5_ESM.xlsx-RBP_catalogs-XRNAX2018
Caption: Previous work demonstrated that the canonical RG4 sequence G3A**2**  Supplementary Data 2
Genes (1743): CCDC86, RBM4B, PDCD6IP, MEX3B, CD55, SDHA, RPN1, HABP4, ECE1, RDX, DDB1, H1-4, RPL19, AKAP12, PUS1, MRPS34, TUT4, DDX51, SET, JPT2, RPL26, PAK1IP1, RTCB, PCNT, EIF3C, DSP, EIF3E, MSI1, SYF2, ZNF593, ABCD1, MRPS16, CBX3, PAK4, SF3B6, KATNA1, DHX8, LPCAT1, IPO5, C12orf43, AATF, RRP1, HADH, PRPF6, RPL13, SARNP, MTERF4, DEPDC1B, SSR1, RPUSD4, PRSS23, CCDC59, RADX, BRIX1, IFIT2, RBM14, SCAF11, ANXA6, SNRPG, CELF3, ABCC4, FKBP4, ZC3H10, DHX30, TRIP6, ZC3H7A, TAGLN, UBR5, USP8, KIDINS220, RIOK3, PTCD2, YTHDF2, RBM19, PDE3A, SLC16A1, ZMPSTE24, NAA15, TSR3, MRPL21, S100A7, PUM3, HDGF, AHNAK, DBN1, BRWD1, RRP1B, NEFL, EEF1A1, ARPP19, NGRN, KRT18, BAX, NACA, TRMT1L, SCAPER, YKT6, TGOLN2, MSN, BOP1, IWS1, TARDBP, UTP6, LRRC40, ARF1, IGHMBP2, PTPN1, SAFB2, DNAJC2, SRSF6, LTA4H, HMGB1, GGCT, DDX19A, UBAP2L, SNAPC4, BCCIP, SERBP1, PDZD8, SF3A1, RBM39, DRG2, ATP1A1, C1orf52, PPRC1, MRPS26, GCN1, RRP7A, WDR6, AZGP1, CAST, PPP1CA, IFIT5, RPL4, ZNF207, LRRC47, RPS2, CGAS, NAA16, TCOF1, MRPL42, MIA3, RRBP1, RBM28, RPP30, TSN, RBFA, AEN, ZCCHC9, DNAJA1, PUS7, PNN, PRKCSH, PDCD6, FLYWCH2, EWSR1, RAN, YARS1, SART3, LUC7L, RPL18A, ALYREF, ATP2A2, USP10, EXOSC9, CPSF6, CDC37, HNRNPA3, AARS1, AKAP8L, TWF2, CHTOP, ALDH18A1, MKNK2, C1orf122, WDR75, ABCA2, CSDE1, ADARB1, VAPB, CHD4, ERI1, SMC2, HSPA9, RBMS1, HNRNPR, NSUN5, ABCE1, RPS11, SRP68, EIF3B, SEC61A1, MAP7, PPME1, CKAP5, LRRFIP1, DDX31, NOL11, ZNFX1, ELAVL1, WDR3, LARP4, RPS16, SMARCA4, IPO4, SNRPB2, R3HDM1, C11orf98, APC, MBNL3, GTPBP6, CCT6A, FTSJ3, DAZAP1, GGNBP2, MOV10, CCT7, SCAF4, SELENBP1, BUD23, RANBP1, TUFM, PTK7, MRPS10, RPP25L, DDX21, PLEC, U2AF1, PHF5A, GMPS, KIF2A, MAK16, ZNF638, NOLC1, ADNP, SPCS2, RBPMS2, ZNF668, TRAP1, SRP9, RPF2, CCAR1, SNRNP27, RBM5, TFB2M, METAP1, U2AF2, TRIM28, MRPL3, EXOSC10, IFRD1, FSCN1, L1CAM, PPM1G, MTREX, CDC6, ETFA, NCAPG2, USP36, AFDN, TXLNA, DUSP11, CAD, CSRP1, MRPS31, SRSF7, MATR3, NAP1L4, NOL7, DDX47, CFAP97, DRG1, AP3D1, HSPA8, PHF6, AGRN, PTBP1, MBOAT7, YARS2, TKT, C1orf35, CCT4, MDH2, GDI2, VIRMA, FAM120C, NSUN2, FBLL1, SON, ZC3H18, ZCCHC3, NMT1, OTUD4, IBTK, YTHDF1, TOR4A, HARS2, NONO, IGF1R, ITPR3, BCAP31, EIF3L, FAM193A, HK2, RECQL, FEN1, CFL1, ATP13A3, CYP51A1, SEPTIN9, AP2B1, RPL37A, RPL7A, TEX10, LDHA, LIMA1, ABCD3, MTHFSD, EFTUD2, H2AZ2, PLIN4, MKRN2, PPIE, STARD9, DDX18, TACO1, ZNF771, RPL21, MRPS21, FANCD2, KIF14, CCDC137, DHX16, HNRNPC, DDX43, PPP1CB, MRPS27, SF3A2, MAP1S, AURKA, PRPF38B, S100A8, TNPO3, PDAP1, USP24, SLTM, DLD, SURF6, SNW1, CNOT4, PARN, MRPL1, ZCCHC7, TMEM131L, WDR1, DDX56, GIGYF2, EIF6, EDF1, SSBP1, YBX3, TMEM87A, DAP, PTPRG, RANBP10, RPL27A, SRPK2, RPL10, SMU1, RPL38, MRPL40, ATXN2L, URB2, GAPVD1, GPATCH4, EIF1, DAP3, PRPF8, NEMF, MFAP1, ICE1, RPL37, RPL14, ADD1, MCM7, SETD3, HEATR1, NUCLEOLIN, BPTF, WBP11, EXOSC3, PEBP1, IARS1, MRPL22, LYAR, GTF2I, GNL1, HNRNPLL, PSMD6, POLRMT, SACM1L, CAP1, BTAF1, ALKBH5, SNRPA1, CPSF4, FAM120A, TOP1, MYADM, MBNL1, EIF2AK2, FH, SMNDC1, CPEB4, S100A16, EEF1D, FNBP4, MAP2K3, ABCF1, NAP1L1, ADARB2, CALM3, TCERG1, CLUH, SRBD1, NAT10, RAVER2, NOL6, SF3B3, RPL22L1, SAFB, ESYT2, FAM111A, NOP14, ELAVL2, HNRNPM, RBM20, LAS1L, SDAD1, UTP11, SPATS2, TP53, RBM15B, RBM33, NUP160, GTF2F1, DNAJC9, OASL, MRPS33, ZFR, RAB14, DICER1, KLHDC4, RPL15, ESYT1, CPNE8, MEPCE, HADHA, RPL28, NAA40, P4HB, MRPL11, ADCY3, ABCB7, MAZ, MARCKSL1, MTPAP, NVL, TSR1, RBM12, DCAF13, BOD1L1, FKBP3, GADD45GIP1, TIA1, RANBP3, HMGB3, MACROH2A1, PSMD3, METAP2, PKM, BZW1, DDX55, NCAPD3, FAM50A, RANBP2, BYSL, RAMAC, NUFIP2, CD44, LTN1, ALDOA, RPL27, HELZ, GART, DROSHA, EIF4A1, EEF1G, PPP6R3, TM9SF3, DUSP23, PGK1, YWHAQ, PHF3, RBMXL1, EMC1, UBA52, RPS21, UPF2, CTCF, POLR2B, ELAC2, UTP23, SRRM2, HBS1L, NF1, GTF2B, CTSC, MRPL19, EXOSC6, GAR1, IGF2BP3, SUB1, LRRC59, SLC12A9, FRA10AC1, GOLGB1, BAZ1B, TRMT61B, MEX3C, OXA1L, FSAF1, AKAP8, CCT2, NOP2, NOA1, LTV1, CNOT1, RPF1, MAP3K20, DCAF5, CSE1L, PPAN, NHERF1, RPA1, RPL8, LMAN2, KARS1, ANKHD1, TENT4B, MRPL37, APOBEC3B, DOCK7, XRN1, LSM14B, CHD2, CPS1, SUGP2, ZMYND8, GPC4, NBPF10, NAF1, MRPL34, EIF2D, XPOT, H1-5, ITGA1, ZNF106, BUB3, PHIP, R3HCC1, SSB, XPO1, ANKLE2, MLPH, MRPL48, PRMT1, PDIA6, CORO1C, MEX3D, TPX2, GTPBP8, RPS15A, TSPYL1, RBMX, NPC1, QSOX2, NCBP1, RPS24, PRPF19, METTL15, CALML5, COPB1, OAS3, TPR, CTNNA1, MRPL17, YTHDC1, NUDC, MRPS18B, TSNAX, RPS23, METTL16, MACF1, ATG9A, PSIP1, AGO2, NFX1, FAU, ARPC2, HNRNPH1, SRPRA, PSMA7, SERPINB6, XPO5, DDX10, G3BP1, CLIC1, VAMP7, ANXA11, MARS2, CDV3, CD2AP, NOL8, SNRPD1, MTERF1, TXNRD1, MLEC, ELP1, TAGLN2, DDX42, NOP58, TOE1, RNF213, MRPS28, ALCAM, STAG2, SYNE2, CSTB, FAM149B1, BAZ2B, MRPL41, TDRD3, RMP64, TMEM237, RPP40, VAPA, RAB21, MYG1, PHGDH, TRNAU1AP, ATL3, CDC5L, SCAF1, RBM27, VDAC1, SREK1, CWF19L2, DDX20, CRIP2, GOLGA2, NOSIP, SH3GL1, LBR, FASTKD2, IGF2BP1, PPHLN1, ABCF3, SAR1A, RPL6, ZNF277, SRP54, ZRANB2, ATAD2, NUMA1, PODXL2, SETD1A, SPATS2L, RPL22, RPS19BP1, RPS28, METTL8, ABCC5, ZNF622, G3BP2, IK, ZMYM4, SUPV3L1, MRPL45, ISY1, RPL9, GANAB, CA2, GTPBP4, CTPS1, PDCD11, KPNA3, DNAJC1, TIAL1, EPB41L2, EIF2S1, BCLAF3, TBC1D31, TSFM, SORL1, NEFM, RBM41, THUMPD1, VCP, MRPS15, RPS26, RBM42, ODF2, YTHDF3, NNT, TRIM56, PREB, TRIM25, SNRPD2, DARS1, HDGFL2, PGD, RPL29, NMD3, MORF4L1, BRD4, TP53BP1, CHLSN, TARBP2, MAP4, C8orf33, SERPINB5, TTF2, CAT, MRPL16, IQGAP1, IFI16, EIF3G, LARP1, GNPTAB, MRM1, SRRT, ZC3H14, RAB1A, SURF2, FANCI, AFF4, LARP7, ZNF768, CBS, EIF3D, CIRBP, NUP42, MANF, CEP350, POLR1G, ARHGAP17, TMTC3, NOVA2, RBM7, DUS3L, PSMB1, SCARB2, RPL11, NOP9, FAM111B, GGH, SYNCRIP, CCT8, SLBP, NOC2L, TMA7, CS, CEPT1, CBX8, NHP2, TUBB, KCTD12, BRD2, EPCAM, RPL18, RPN2, ZC3HAV1, HNRNPA2B1, TRIM33, MPHOSPH10, CSTF2, SAP18, CIP2A, TTF1, CDKN2A, TNRC6B, RIOK1, XBP1, RPL7, FMR1, NGDN, RBM3, UTP25, DDX1, ACIN1, RRP36, RBM10, PIN4, MCM3, DCTN1, ENO1, KRR1, CTR9, TXNIP, RBM38, YBX1, RPL23A, PRDX6, FARSA, LLPH, RPL10A, CEP131, ZC3H15, MRPS9, TRRAP, TCF25, UTP14A, EIF2A, ZCCHC24, FASTKD4, MYEF2, MRPL39, ACADM, GCLM, SRSF3, TMA16, SUN1, RTN4RL2, CMSS1, EXOSC2, IQCE, MRPS35, NUP155, UBE2O, SETD2, EPPK1, SERPINH1, UFM1, GSPT1, CTNND1, FAM234A, MRTO4, AQR, PRRC2C, MOGS, FCF1, HSPH1, CSTF1, RPS12, NUSAP1, HNRNPH3, RRS1, TATDN1, TJP1, METTL3, PRPF3, LMNA, PRPF31, RPS20, ZNF326, ILF2, EIF3J, ATP5F1A, WDR43, PRRC2A, TRA2B, MTHFD1L, SUGP1, FARSB, EMG1, ZC3H11A, ILF3, EIF4ENIF1, ASCC3, DDX49, MYL6, MRPS5, RBMX2, ARID4B, AP3M1, GOLIM4, ARCN1, SLC7A2, XRN2, TMSB4X, HNRNPK, SLC1A4, RETSAT, HLTF, S100A9, PUF60, TBL2, SLC4A2, ADCY6, USO1, FKBP2, SRP14, NUP93, TOP2A, TFAM, POR, MRPS7, CARM1, HNRNPL, HNRNPH2, NLE1, SHMT2, ECPAS, MYH14, ELOA, SRSF10, MTIF2, MRPS23, CKB, RPS19, SCAF8, SEC63, COIL, NCAPG, SLC44A2, PSMD2, STIM1, PALLD, SNRPD3, RAVER1, HELZ2, NUP205, PTCD3, RPS3, PLS3, PPIB, RPS9, RBBP6, PFN2, BCDIN3D, MYH10, SF3B4, HEATR3, SUPT16H, TIMM44, HEATR6, RBPMS, ECHS1, PRDX1, ASPM, SNRPA, ABCF2, SECISBP2, TMEM106B, RPL17, GNAI2, ASNS, PARP1, HEXIM1, PDLIM5, SMPD4, SND1, UPF1, SART1, TRIM26, TAP1, PAGE1, PGRMC1, MBNL2, SCD, CRNN, HSD17B12, NOB1, IGF2R, PLIN3, PPP1R10, PRR14L, GNL2, TRUB1, POLR1A, SEMG1, BASP1, RPL12, MRPS17, DDX50, DBR1, RPL36A, MCTS1, DDX28, ZC3H13, UTP18, LSM8, EEIG2, PLA2G4A, TBC1D9B, ATXN2, MRPL44, CPSF7, BTF3, SF3A3, CWC25, MRPL49, MRM3, ESF1, EEF1A2, SPART, NKRF, PCYT1A, RPUSD3, DDX27, SLK, DVL3, ANXA1, UBR4, SRPK1, REXO4, RC3H1, ZNF385A, H4C1, TNPO1, TRIR, GSR, UBR1, DHX36, STAU1, UFL1, MRPL27, MEX3A, SUPT5H, PIK3R4, USP9X, CCT3, PELO, RARS1, MRPL51, MRPS18C, NIP7, RPL7L1, TSLIG3B, AKAP1, DHX38, ITGA2, RPS25, MYO5A, BOLA2, RPL30, IL1RAP, DHX15, RPS6, PTGFRN, KNOP1, ALKBH2, CCDC124, ANKRD17, PELP1, PRMT3, CSTF2T, HIRIP3, PWP2, UTP3, RRP8, USP7, VDAC2, ANXA7, DYNC1H1, RBFOX2, FN1, SUSD5, NSUN4, TUBA1C, DHX9, RRP15, EIF4H, UNK, MSH2, EIF5A, DIDO1, DDX17, PYM1, NUP210, RPS15, PPIG, PFKP, DDX39A, TCEA1, SF3B2, COPA, TRMT61A, TFRC, ERAL1, MTCH2, NKTR, TXLNG, PAICS, MRPS11, CAND1, NUP188, SECISBP2L, PHRF1, GNAS, MRPL47, SPTBN1, MRPS24, RPL36, TSLIG3A, CWC22, CHERP, EIF3A, KMT2D, RBIS, NOL10, MAP1B, RPS27L, SMC1A, ZW10, CACTIN, QKI, MRPS18A, NOP56, IPO9, DEK, PCMT1, KMT2A, SLIRP, CCNT1, RIOX2, RPL5, RPS10, RPL26L1, CELF2, NFXL1, MTG1, CKAP2, PUM1, PURB, ABT1, ARHGDIA, NCBP3, CPSF1, TMEM63B, FBL, UTP20, EIF4G1, SRSF1, NCOA5, ISG20L2, CAPRIN1, ZCCHC17, RRP9, IMP4, NOM1, CALD1, PPIL4, GFPT1, EFHD2, SLFN11, IGF2BP2, CCT5, RUVBL2, UBTF, UBA1, GTPBP1, ATP1B1, MTRFR, POLR2A, RTF2, ASCC2, POP4, YTHDC2, MLLT1, SLC1A5, LDHB, NOP16, SRSF12, ITPR1, PTCD1, DHX37, DDX6, BRCA1, CCAR2, RCC1L, RBM47, NOC4L, WNK1, HTATSF1, RPLP0, ZC3H4, SPAG9, MCRIP2, RPS27, RPL13A, FLNB, SPTAN1, PAF1, TXN, CKAP4, RPP38, XRCC6, CCDC9, APEX1, ANXA2, HYOU1, SMC3, HSPB1, ATXN10, EIF2S3, CACYBP, RPL32, ZNF598, BAG3, KTN1, PCBP3, SARS2, RSF1, GDA, PRKDC, PRPF38A, LRPPRC, TRIP12, SBDS, PSMB5, GLMN, CASC3, HCFC1, DUSP12, DHX29, CRNKL1, GNL3, ZFP36L2, HNRNPA1, POP1, CALU, ALG3, DDX41, EIF4A2, CTTN, PPP2R5D, NAA25, CEBPZ, MTDH, LSM2, TOP2B, TARS1, MYO1E, ZDBF2, ATRX, PDCD4, MT-CO2, FASTKD1, CHMP4A, PRORP, PNPT1, CENPF, PTRH2, G6PD, DHX40, PLCB3, PNO1, KIF23, RUVBL1, BIRC6, ICAM1, MAGEB2, EIF4G3, SLU7, NOC3L, SRSF11, POP7, HARS1, HSPA5, RPL31, RC3H2, STAU2, PURA, HSPA1B, DDX54, CNBP, TMEM165, POLDIP3, MALSU1, CIRSR, SNRNP70, EML2, ZNF346, DCD, MRPL2, BMS1, SNRNP40, HNRNPA0, DDX24, HUWE1, GATA3, UPF3B, PABPC1, LARP1B, EIF3H, RIOK2, NOP53, HMGB2, RPRD2, RPS17, STIP1, MRPL23, PPAT, SPOUT1, TBL3, SF3B1, KPNA2, ARL6IP4, CTIF, SNRPB, PLRG1, NPM1, EZR, FYTTD1, SPECC1L, RPS4X, BZW2, RAB1B, CLPTM1L, PTPRJ, CCNB1, MAPRE1, RPS8, CSNK1A1, ALMS1, NIFK, CANX, GPATCH8, TPBG, WDR36, NUP98, BCLAF1, MDC1, BRD3, GEMIN5, ABCB1, TRMT1, MTERF3, FAM120B, MRPL57, BTF3L4, SFPQ, DDX46, AKAP9, GTF3C1, SNU13, EIF5B, TRMT6, PCBP2, GAPDH, FASN, LSG1, TTK, SRSF9, ZCCHC8, TPM4, PRPF40A, RCN2, OLA1, ABCC1, DST, IPO7, R3HDM2, JUP, PATL1, MRPL14, NPM3, MRPS30, DDX23, CYFIP1, NKAP, SLC3A2, DDX39B, TAF15, NIPBL, IMP3, SPTY2D1, BAZ1A, DYNC1I2, TTN, GRSF1, PPP2R2A, PA2G4, LARP4B, SEC16A, PKP3, FUBP1, HNRNPD, MYBBP1A, DDX3X, LMNB1, CSTF3, WDR44, PEF1, MRPL38, UTP15, NARS1, NCAPD2, HNRNPAB, CDH10, FIP1L1, SEH1L, ATP5F1B, METTL17, MSI2, GUF1, SLC4A7, ATP13A1, SEZ6L2, TTLL12, MYOF, ADAR, ITGA3, SEC61B, CDH1, PABPC4L, VDAC3, LIN28B, PCM1, LRBA, SRRM1, APOB, PRDX4, RCC1, MRPL32, CAPZB, TRMT10C, KPNB1, PDIA4, RRM2, UTP4, EMD, SLC12A7, SNRNP200, SLC12A4, SDC4, LSM14A, DSC1, PKP1, MRPL24, PES1, GNL3L, NXF1, TMEM214, RPL23, MRPS25, CDK4, PEG10, MTHFD1, HERC5, XPO7, THADA, CELF1, ERMP1, FLNA, DVL2, KIF2C, PINX1, NSRP1, HSP90AB1, RPS18, EIF4A3, MRPL28, LUC7L2, EXOSC4, TUT7, PQBP1, AHSA1, DNAJC21, NOL9, IARS2, CASP14, MRPS2, UBAP2, DENR, RPL35A, ICOSLG, ZMAT5, FUBP3, EIF1AX, MTG2, HDLBP, ATP2B1, RAB7A, PSPC1, RFC1, RPLP2, RPP25, NUDT16L1, WDR33, KHDRBS1, TPP2, RPL34, GFM1, RPL24, TRUB2, RCL1, LARS1, EDC4, RBM15, SIGIRR, RCC2, FRG1, EEF2, RBMS2, HNRNPF, CLU, PRKRA, DDX5, RO60, RPSA, KIF1C, KIZ, EBNA1BP2, PRC1, STOM, STAT3, MCM5, DIMT1, GEMIN4, S100A4, NOP10, LSM3, MRPS14, ITGA6, DIAPH3, PUM2, U2SURP, PPIA, PSME2, RNMT, ESRP1, RALY, FNDC3B, RRP12, CDKAL1, C18orf21, DIS3, OTUD6B, URB1, ZCRB1, SAMD4B, H1-10, PARP12, SRCAP, ABCC2, ZC3HAV1L, RBM8A, MRPL4, RPS7, GFRA1, SUPT6H, NTPCR, KIF11, SRFBP1, RBM26, DSG1, RPL35, MYO1C, SEC22B, RAB10, AHCTF1, CDK9, MRPL10, GALNT2, PLXDC2, GRWD1, NOL12, STRBP, H1-0, NOMO1, SLC6A15, IGSF3, DDX52, NELFE, SRP72, XRCC5, STT3A, YBX2, EIF4B, RPS3A, RPS14, PAK2, KIF5B, SLX9, DNAJC8, PCBP1, PTBP3, EIF5, AP3B1, VCL, PTBP2, GTF3C3, CDC40, HNRNPUL1, NUDT21, DDX60L, ZC3H8, RAB6A, MKI67, TFB1M, RNF111, SRPRB, FAR1, THOC2, APOBEC3F, RBM25, TM9SF2, MRPL9, PRDX2, SRSF5, HSPD1, VIM, CAB39, CORO1B, STRAP, PABPN1, EIF1AD, RBM6, LNPEP, SEPTIN11, EIF2S2, NASP, RAB3D, MRPL18, HSPA4, RBM12B, TRAM1, EIF4G2, PIEZO1, PABPC4, CLTC, MRPL43, ZFC3H1, UBE2T, RBM4, FBXO5, RBM45, MRPL15, HNRNPU, RACK1, CD58, SF1, POLR1F, MARCKS, CEP152, MAP4K4, RAB2A, MCAT, CHD8, TOP3B, ESRP2, TSPYL5, FNDC3A, GON4L, NPTN, RPS13, COPB2, DKC1, SCYL1, SRP19, RTF1, SLC12A2, HNRNPDL, TEFM, MDN1, RBM34, HNRNPUL2, FUS, APP, ABHD12, LSM4, BRPF1, ACTN4, SPEN, TLN1, SLC25A3, LZTS2, RSL1D1, TMEM131, VTA1, WDR46, YLPM1, ZC3H7B, FXR2, KRI1, SMC4, PFN1, MRPL20, TMED10, TAOK3, HSP90B1, DNTTIP2, HACD3, KHDRBS3, AGO1, SMARCA5, RPS5, EML4, CYB5R3, TRIO, DSG2, PDS5A, RBM22, DHX33, ACO2, DHX57, PRP4K, ETF1, PDIA3, NUFIP1, NSA2, FXR1, QTRT1, RPL3, MRPL13, RNH1, EPRS1, KHSRP, CHD1, THRAP3, API5, VARS1, FTH1, CDC73, GTPBP10, LRSAM1, ANKZF1, MPG, MYH9, ASPH, SKIC2, RIF1, HSP90AA1, TCP1, UBE2L3, CCDC47, ITGB1, PRRC2B, TMPO, YWHAZ
